Source: Rummagene, which extracts columns of genes from supplementary tables. Genes are given as human symbols even where the study used another organism, and not in the table's order.

Genes (9): ID1, LAMP3, GAPDH, PLK1, CHAC1, CXCL13, GSDMC, BCL2A1, SLC7A5
Column: Table1.xlsx-Table_S4-Table_S4_Primer_sequences

Genes (10): CXCL13, BCL2A1, LAMP3, PLK1, CHAC1, GSDMC, ANLN, MCM10, ORC6, SLC7A5
Column: Table1.xlsx-Table_S5-Table_S5_One-way_Cox_analysis_identified_10_genes_associated_with_prognosis

Paper: PMC11744720
